Source: Rummagene, which extracts columns of genes from supplementary tables. Genes are given as human symbols even where the study used another organism, and not in the table's order.

Genes (43): APOD AR BIK CALCA CDA CDH1 CDO1 CLIC3 CST6 DAPK1 DMXL1 EMP3 ESR1 GSTP1 HIC1 HRK IRF7 LATS1 LATS2 MGMT MLH1 MT1A MYOD1 PSD3 PTEN RASSF1 RB1 RNASET2 SLC5A8 TAC1 TACSTD2 TES TFDP3 TFPI2 THBS1 TIMP3 TP53 TP73 TSPYL2 TSPYL5 TSPYL6 WT1 ZMYND10
Column: v1.xml-Table_2-Gene

Paper: PMC2954629
